Source: Rummagene, which extracts columns of genes from supplementary tables. Genes are given as human symbols even where the study used another organism, and not in the table's order.

Genes (6): CDCA5, CSPP1, HAUS3, HAUS6, KNTC1, SGO1
Column: oncotarget-08-54506.nxml--Genes_involvedin_preservingchromosomalstability
Caption: While several genes were found to be modulated by ST6GALNAC**1**  Genes involved in maintaining chromosomal stability and/or DNA repair showing down-regulation in MCRsTn cellsHAUS6SGOL1CSPP1HAUS3KNTC1CDCA5

Genes (16): AJAP1, BATF3, CLVS2, EMP1, ETV4, EVA1C, GNG4, HLA-DQA2, IFFO2, MBD3L2, RGPD5, SLC27A2, TM4SF19, TMPRSS11E, USP6, XCL1
Column: oncotarget-08-54506-s004.xls-Foglio1-GENES_MODULATED_BY_BCG_IN_MCRNc_AND_OR_MCRsTn
Caption: 1.0 (which means a change of at least 2 folds) in broad functional categories (**Supplementary Table 4**)

Genes (19): BRCA1, ERBB4, ERCC6L, FOSB, GLIPR1, GPR87, HAUS6, JAM3, LOX, LPAR6, MME, NR2F1, PLCB1, PLEK2, SERPINE1, SERPINE2, SGO1, STC1, XRCC4
Column: oncotarget-08-54506-s003.xls-Foglio1-CANCER-ASSOCIATED_GENES_MODULATED_IN_MCRsTn_CELLS_AS_COMPARED_TO_MCRNc_CELLS
Caption: modulated toward decreased malignancy were involved in cell growth, cytoskeletal rearrangements and proteolytic activity (**Supplementary Table 3**)

Genes (436): ABCD2, ABCE1, ABCG1, ACSL4, ADAM32, ADGRB2, ADGRE2, ADGRG6, ADTRP, AFAP1L1, AJAP1, ALKBH8, ALPP, ANTXR2, ANXA8L1, AP1G2, APBB3, APLP1, APOL1, AREG, ARF5, ARHGAP18, ARHGAP29, ARHGAP31, ARHGAP4, ARHGDIB, ARHGEF17, ARL4C, ATP6V0E2, B3GNT5, B4GALT6, BCL11A, BHLHE41, BICC1, BMERB1, BMF, BMP2K, BMP4, BNC1, BPNT2, BRCA1, BRIX1, BTF3L4, BTG2, BTN3A1, BTN3A2, C18orf21, C18orf54, C1QTNF6, C1orf53, CA11, CASTOR2, CCDC3, CCDC59, CCDC88C, CCNG2, CD24, CD302, CD68, CDC6, CDCP1, CDK17, CELSR2, CEP83, CGB2, CHAC2, CHD3, CHMP2B, CHRFAM7A, CIB2, CLSTN3, CNOT6L, COL1A2, COX7B, CPEB1, CPM, CRISPLD2, CSDC2, CSF1R, CSGALNACT2, CUZD1, DCLK1, DCTPP1, DDX60, DMXL2, DNAH14, DNAJB4, DOCK10, DOCK11, DOK4, DSCC1, DSEL, DSG2, DUSP4, DUSP6, DUSP7, DUX4, DYSF, EDARADD, EEA1, EEF1E1, EGR1, EIF5AL1, ELAPOR2, ELK3, ELL2, ELOVL2, ELOVL7, EMB, EMILIN2, EMP1, ENTPD8, EPAS1, EPDR1, EPHA5, ERAP2, ERBB4, ERCC6L, ESS2, ESX1, ETS2, ETV4, ETV5, EVA1C, EVI2B, F11R, F2R, FABP5, FAM177A1, FAM216A, FAR2, FASTKD1, FAXDC2, FBN2, FDXR, FEZ1, FGD4, FHOD1, FKBP1A, FLOT2, FOS, FOSB, FOSL1, FRAS1, FUCA2, FUNDC2, GAS6, GCLM, GDF15, GFRA1, GIPC3, GLIPR1, GLMP, GLUL, GOLGA8B, GPC3, GPR87, GSPT1, GSTA4, GTF3C6, GUCY1A2, H2BC18, H3C13, HAUS6, HIGD1A, HIP1, HK2, HLA-C, HLA-F, HMGB1, HMOX1, HRH1, HS3ST3B1, HYKK, IFFO2, IFI35, IGF2, IGSF3, IGSF9B, IL18, IL1R1, IL1RAP, IL32, IL34, IPO7, IRF1, ISCA1, ITGB3, ITPRID2, ITPRIP, JAG1, JAM3, KCNH1, KCNK2, KCNN4, KIAA0825, KIAA1217, KIAA1549L, KIF20B, KIF22, KLK5, KLRC4, KRT10, KRTAP10-12, KRTAP5-2, LAMA1, LINGO2, LIPH, LLPH, LOX, LPAR3, LRRFIP2, LRRTM1, LTV1, LUM, LYAR, MAGED1, MAGI2, MAK16, MAP1LC3B, MAP2, MAP3K5, MAPK8, MARCHF1, MCTP1, MGLL, MICAL2, MICU2, MIMS1, MKRN3, MME, MOSPD1, MOSPD3, MOV10, MPIG6B, MPLKIP, MRPL42, MUC12, MYH10, MYO15B, NAV3, NDUFB6, NDUFV2, NEK10, NET1, NETO2, NID2, NMD3, NOL11, NOP16, NPIPB3, NR2F1, NSA2, NT5C3A, NT5DC3, NT5E, NTN4, OCIAD2, OLR1, OPHN1, OR2J3, OSGIN2, PAIP2B, PAK1IP1, PAPPA, PARP12, PARP14, PBX1, PBX2, PCDH10, PDCD1LG2, PDE3A, PDE7B, PDGFRA, PDK3, PEG10, PER1, PFKFB3, PHLDA1, PHYHIPL, PIGZ, PIM2, PKP2, PLAUR, PLCB1, PLEK2, PLIN3, PLLP, PNMA2, POGLUT1, POLE2, PPP1R9A, PPP2R3C, PRRT2, PSAT1, PSD3, PSG3, PSG6, PSMB8, PSMB9, PTPRG, PUM3, RAB26, RAB27B, RAB3B, RAB7A, RABGGTB, RASGRF2, RBMS1, REEP6, RFC1, RGPD5, RIN3, RIOK1, RNF207, RNF43, RPAP3, RPF2, RPL7L1, RPP40, RPS27, RRP15, S100A16, S1PR1, SACS, SAMD9, SCNN1A, SCRN1, SDC2, SEPTIN14, SERPINB8, SERPINE1, SERPINE2, SESN3, SET, SGO1, SH2D3A, SH3TC2, SHLD2, SIDT2, SLC16A7, SLC17A8, SLC1A3, SLC22A23, SLC25A35, SLC25A51, SLC29A2, SLC37A4, SLC43A2, SLC48A1, SLC4A7, SLC8A1, SLCO3A1, SLITRK6, SMC6, SMO, SMOX, SNAI2, SNAPC1, SNCA, SNRNP48, SPARC, SPDYE2, SPRY2, SRPX2, ST6GALNAC1, STAC, STC1, STC2, STX17, SYNE3, SYT1, SYT14, TAP1, TBC1D30, TBC1D9, TDRKH, TFPI, TGFBI, TIMM9, TLCD1, TLCD4, TLR3, TM4SF1, TM4SF19, TMA7, TMC4, TMEFF2, TMEM107, TMEM37, TMEM51, TMEM52B, TMEM62, TMEM88, TNC, TNFRSF10D, TP53INP1, TP63, TRANK1, TSPAN33, TUBA4A, TXNDC9, UAP1, UBA3, UBA7, UBASH3B, UBE2L6, UBQLN4, UCHL1, UGT2B7, UNC5C, USP6, UTP11, UTP15, VAMP1, XRCC4, YPEL1, YPEL2, ZBTB38, ZDHHC12, ZMAT1, ZNF141, ZNF180, ZNF22, ZNF343, ZNF347, ZNF354A, ZNF474, ZNF558, ZNF595, ZNF675, ZNF718, ZNF814, ZNF823, ZNF850, ZNG1A
Column: oncotarget-08-54506-s002.xls-Foglio1-GENES_MODULATED_IN_MCRsTn_CELLS_AS_COMPARED_TO_MCRNc_CELLS
Caption: compared to MCRNc. The complete list of genes showing significant modulation is reported in **Supplementary Table 2**

Paper: PMC5589598
